Paper: PMC3876995
Source: Rummagene, which extracts columns of genes from supplementary tables. Genes are given as human symbols even where the study used another organism, and not in the table's order.

Column: pone.0082589.s001.xlsx-Table_S9_SignificantProteins-gene_symbol
Caption: UniProt human database (download on April 5 2011). Confidently identified peptides (Table S1 in **file S1**)  Supporting information that contains 9 supporting information files. Table S1 in file S1: Confidently identified peptides (n = 1494) were assembled into an exosome-specific AMT tag database. Table S2 in file S1: 1494 non-redundant peptides corresponds to 496 proteins by at least 1 peptide. Table S3 in file S1: 263 proteins were identified by at least 2 peptides, and specifically 248, 233, 169, and 216 proteins were identified in the PNT2C2, RWPE-1, PC346C and VCaP cell lines, respectively. Table S4 in file S1: ANOVA pairwise comparisons were applied (i.e., p-value and q-value<0.05, presence in all analyses, ≥2 peptides) to compare protein expression between PC346C (PCa) and PNT2C2 (control). Table S5 in file S1: ANOVA pairwise comparisons were applied (i.e., p-value and q-value<0.05, presence in all analyses, ≥2 peptides) to compare protein expression between PC346C (PCa) and RWPE-1 (control). Table S6 in file S1: ANOVA pairwise comparisons were applied (i.e., p-value and q-value<0.05, presence in all analyses, ≥2 peptides) to compare protein expression between VCaP (PCa) and PNT2C2 (control). Table S7 in file S1: ANOVA pairwise comparisons were applied (i.e., p-value and q-value<0.05, presence in all analyses, ≥2 peptides) to compare protein expression between PC346C (PCa) and PNT2C2 (control). Table S8 in file S1: ANOVA pairwise comparisons were applied (i.e., p-value and q-value<0.05, presence in all analyses, ≥2 peptides) to compare protein expression between VCaP (PCa) and RWPE-1 (control). Table S9 in file S1: To further improve confidence, we required that each protein was determined to be significantly changing in abundance in at least 2 comparisons; this further reduced our list to 52 proteins.(XLSX)  Click here for additional data file
Genes (96): ACTA2 ACTR3B AHCY ANXA1 ANXA2 ANXA6 ANXA7 ARF1 ARHGDIA ATP12A ATP1A1 ATP1B1 ATP1B3 ATP5F1B BCAM BSG CCT2 CCT5 CCT6A CD151 CD9 CLIC1 CTNNA1 CTNNB1 CXADR EEF1A1 EEF1A2 EHD4 ENO1 EZR F11R FASN GLO1 GNB1 GPI HBB HNRNPK HRAS HSP90AB1 HSPA1L HSPA2 HSPA5 HSPB1 IGSF8 IQGAP1 ITGA6 KIF23 KPNB1 KRT2 KRT9 MATR3 MDH1 MFGE8 MYL12A NQO1 PABPC1 PARK7 PDCD6IP PGD PGK1 PKM PPIA PPP1CA PRDX1 PTGFRN RAB10 RAB14 RAB1A RAC1 RALA RAP1A RHOA RPL13 RPL4 RPL5 RPS8 SDC1 SDCBP SERINC5 SLC3A2 SPTBN1 STIP1 TAGLN2 TFRC TPI1 TPM1 TSG101 TUBA1A TUBB1 UBA52 UGDH VPS28 VPS37C YWHAB YWHAE YWHAQ

Column: pone.0082589.pdf-0-Unnamed_4
Genes (46): ACTA2 ACTR3B ANXA2 ARF1 ATP12A ATP1A1 ATP1B1 ATP1B3 BCAM BSG CD151 CD9 CLIC1 CTNNB1 CXADR EEF1A2 EHD4 ENO1 F11R FASN HBB HSPA5 IQGAP1 ITGA6 KPNB1 KRT2 KRT9 MFGE8 PABPC1 PARK7 PDCD6IP PGK1 PKM PRDX1 PTGFRN RAB10 RAB1A RAC1 RAP1A SLC3A2 TPI1 UBA52 VPS28 YWHAB YWHAE YWHAQ
